Source: Rummagene, which extracts columns of genes from supplementary tables. Genes are given as human symbols even where the study used another organism, and not in the table's order.

Genes (1375): A2M, ABCC4, ACKR1, ACKR2, ACKR3, ACKR4, ACO1, ACTA1, ACTG1, ACVR1B, ACVR1C, ACVR2A, ACVR2B, ACVRL1, ADA2, ADAR, ADCYAP1R1, ADIPOQ, ADIPOR1, ADIPOR2, ADM, ADM2, ADRB1, ADRB2, ADRM1, AEN, AGER, AGRP, AGT, AGTR1, AGTR2, AHNAK, AIMP1, AKT1, AKT2, AKT3, ALB, AMBN, AMELX, AMH, AMHR2, ANGPT1, ANGPT4, ANGPTL1, ANGPTL2, ANGPTL3, ANGPTL4, ANGPTL5, ANGPTL6, ANGPTL7, ANOS1, ANXA6, AP3B1, APLN, APLNR, APOBEC3A, APOBEC3C, APOBEC3F, APOBEC3G, APOBEC3H, APOD, APOH, APOM, AQP9, AR, ARAF, AREG, ARG2, ARRB1, ARTN, AVP, AVPR1A, AVPR1B, AVPR2, AZGP1, AZU1, B2M, BACH2, BCL10, BCL3, BDNF, BECN1, BID, BIRC5, BLNK, BMP1, BMP10, BMP15, BMP2, BMP3, BMP4, BMP5, BMP6, BMP7, BMP8A, BMP8B, BMPR1A, BMPR1B, BMPR2, BPHL, BPI, BPIFA1, BPIFA2, BPIFA3, BPIFB1, BPIFB2, BPIFB3, BPIFB4, BPIFB6, BPIFC, BRAF, BRD8, BST2, BTC, BTK, C3, C3AR1, C5, C5AR1, C5AR2, C8G, CACYBP, CALCA, CALCB, CALCR, CALCRL, CALR, CAMP, CANX, CARD11, CASP3, CAT, CBL, CBLB, CBLC, CCK, CCL1, CCL11, CCL13, CCL14, CCL15, CCL16, CCL17, CCL18, CCL19, CCL2, CCL20, CCL21, CCL22, CCL23, CCL24, CCL25, CCL26, CCL27, CCL28, CCL3, CCL3L1, CCL3L3, CCL4, CCL4L1, CCL4L2, CCL5, CCL7, CCL8, CCN1, CCN2, CCN3, CCR1, CCR10, CCR3, CCR4, CCR5, CCR6, CCR7, CCR8, CCR9, CCRL2, CD14, CD19, CD1A, CD1B, CD1C, CD1D, CD1E, CD209, CD22, CD244, CD247, CD28, CD320, CD3D, CD3E, CD3G, CD4, CD40, CD40LG, CD48, CD70, CD72, CD74, CD79A, CD79B, CD81, CD86, CD8A, CD8B, CDC42, CDH1, CDK4, CDNF, CELA1, CER1, CETP, CGA, CGB1, CGB2, CGB3, CGB5, CGB7, CGB8, CHGA, CHGB, CHIT1, CHP1, CHP2, CHUK, CIITA, CKLF, CLCF1, CLDN4, CLEC11A, CLEC4M, CMA1, CMKLR1, CMTM1, CMTM2, CMTM3, CMTM4, CMTM5, CMTM6, CMTM7, CMTM8, CNTF, CNTFR, COLEC10, COLEC12, CORT, CR2, CRABP1, CRABP2, CREB1, CRH, CRHR1, CRHR2, CRIM1, CRIPTO, CRIPTO3, CRLF1, CRLF2, CRLF3, CRP, CSF1, CSF1R, CSF2, CSF2RA, CSF2RB, CSF3, CSF3R, CSH1, CSH2, CSHL1, CSK, CSPG5, CSRP1, CST4, CTF1, CTLA4, CTSB, CTSE, CTSG, CTSL, CTSS, CX3CL1, CX3CR1, CXCL1, CXCL10, CXCL11, CXCL12, CXCL13, CXCL14, CXCL16, CXCL17, CXCL2, CXCL3, CXCL5, CXCL6, CXCL8, CXCL9, CXCR1, CXCR2, CXCR3, CXCR4, CXCR5, CXCR6, CYBB, CYLD, CYSLTR1, CYSLTR2, DAXX, DCD, DCK, DDX17, DEFA1, DEFA1B, DEFA3, DEFA4, DEFA5, DEFA6, DEFB1, DEFB103A, DEFB103B, DEFB104A, DEFB104B, DEFB105A, DEFB105B, DEFB106A, DEFB106B, DEFB107A, DEFB107B, DEFB108B, DEFB110, DEFB112, DEFB113, DEFB114, DEFB115, DEFB116, DEFB118, DEFB119, DEFB121, DEFB123, DEFB124, DEFB125, DEFB126, DEFB127, DEFB128, DEFB129, DEFB130A, DEFB130B, DEFB131A, DEFB131B, DEFB132, DEFB134, DEFB135, DEFB136, DEFB4A, DEFB4B, DES, DHX58, DKK1, DLL4, DMBT1, DUOX1, DUOX2, EBI3, ECD, ECPAS, EDN1, EDN2, EDN3, EDNRA, EDNRB, EED, EGF, EGFR, EIF2AK2, ELANE, ELAVL1, ELN, ENDOU, ENG, EPGN, EPO, EPOR, EPPIN, ERAP1, ERAP2, EREG, ESM1, ESR1, ESR2, ESRRA, ESRRB, ESRRG, F2R, F2RL1, FABP12, FABP2, FABP3, FABP4, FABP5, FABP6, FABP7, FABP9, FAM3B, FAM3C, FAM3D, FAS, FASLG, FCER1G, FCGR2B, FCGR3A, FCGR3B, FCGRT, FCN2, FGA, FGF1, FGF10, FGF11, FGF12, FGF13, FGF14, FGF16, FGF17, FGF18, FGF19, FGF2, FGF20, FGF21, FGF22, FGF23, FGF3, FGF4, FGF5, FGF6, FGF7, FGF8, FGF9, FGFR1, FGFR2, FGFR3, FGFR4, FGFRL1, FGR, FIGNL2, FLT1, FLT3, FLT3LG, FLT4, FOS, FPR1, FPR2, FSHB, FSHR, FURIN, FYN, GAL, GALP, GALR2, GALR3, GAST, GBP2, GCG, GCGR, GDF1, GDF10, GDF11, GDF15, GDF2, GDF3, GDF5, GDF6, GDF7, GDF9, GDNF, GFAP, GH1, GH2, GHR, GHRH, GHRHR, GHRL, GHSR, GIP, GIPR, GKN1, GLP1R, GLP2R, GMFB, GMFG, GNAI1, GNLY, GNRH1, GNRH2, GNRHR, GPER1, GPHA2, GPHB5, GPI, GPR17, GPR32, GPR33, GRAP2, GRB2, GREM1, GREM2, GRK2, GRN, GRP, GSK3B, GUCA2A, GZMB, HAMP, HBEGF, HCK, HCST, HDAC1, HDGF, HDGFL3, HFE, HGF, HJV, HLA-A, HLA-B, HLA-C, HLA-DMA, HLA-DMB, HLA-DOA, HLA-DOB, HLA-DPA1, HLA-DPB1, HLA-DQA1, HLA-DQA2, HLA-DQB1, HLA-DRA, HLA-DRB1, HLA-DRB3, HLA-DRB4, HLA-DRB5, HLA-E, HLA-F, HLA-G, HMGB1, HMOX1, HNF4A, HNF4G, HRAS, HRG, HSP90AA1, HSP90AB1, HSPA1A, HSPA1B, HSPA1L, HSPA2, HSPA4, HSPA5, HSPA6, HSPA8, HTN1, HTN3, HTR1A, HTR3A, HTR3B, HTR3C, HTR3D, HTR3E, IAPP, ICAM1, ICAM2, ICOS, IDO1, IFI30, IFIH1, IFITM1, IFNA1, IFNA10, IFNA13, IFNA14, IFNA16, IFNA17, IFNA2, IFNA21, IFNA4, IFNA5, IFNA6, IFNA7, IFNA8, IFNAR1, IFNAR2, IFNB1, IFNE, IFNG, IFNGR1, IFNGR2, IFNK, IFNL1, IFNL2, IFNL3, IFNLR1, IFNW1, IGF1, IGF1R, IGF2, IGF2R, IGH, IGK, IGL, IKBKB, IKBKE, IKBKG, IL10, IL10RA, IL10RB, IL11, IL11RA, IL12A, IL12B, IL12RB1, IL12RB2, IL13, IL13RA1, IL13RA2, IL15, IL15RA, IL16, IL17A, IL17B, IL17C, IL17D, IL17F, IL17RA, IL17RB, IL17RC, IL17RD, IL17RE, IL18, IL18R1, IL18RAP, IL19, IL1A, IL1B, IL1R1, IL1R2, IL1RAP, IL1RN, IL2, IL20, IL20RA, IL20RB, IL21, IL21R, IL22, IL22RA1, IL22RA2, IL23A, IL23R, IL24, IL25, IL26, IL27, IL27RA, IL2RA, IL2RB, IL2RG, IL3, IL31, IL31RA, IL32, IL33, IL33R, IL34, IL36A, IL36B, IL36G, IL36R, IL36RN, IL37, IL38, IL3RA, IL4, IL4R, IL5, IL5RA, IL6, IL6R, IL6ST, IL7, IL7R, IL9, IL9R, ILK, INHA, INHBA, INHBB, INHBC, INHBE, INPP5D, INS, INS-IGF2, INSL3, INSL4, INSL5, INSL6, INSR, IREB2, IRF1, IRF3, IRF5, IRF7, IRF9, ISG15, ISG20, ISG20L2, ITGAL, ITGAV, ITGB2, ITK, JAG1, JAG2, JAK1, JAK2, JUN, JUND, KCNH2, KDR, KIR2DL1, KIR2DL2, KIR2DL3, KIR2DL4, KIR2DL5A, KIR2DS1, KIR2DS3, KIR2DS4, KIR2DS5, KIR3DL1, KIR3DL2, KIR3DL3, KITLG, KL, KLKB1, KLRC1, KLRC2, KLRC3, KLRC4, KLRD1, KLRK1, KNG1, KRAS, LACRT, LALBA, LANCL1, LAT, LBP, LCK, LCN1, LCN10, LCN12, LCN15, LCN2, LCN6, LCN8, LCN9, LCNL1, LCP2, LEAP2, LECT2, LEFTY1, LEFTY2, LEP, LEPR, LGMN, LGR4, LGR5, LGR6, LHB, LHCGR, LIF, LIFR, LILRB3, LIMS1, LMBR1, LMBR1L, LOC102723407, LOC102724971, LPA, LRP1, LRSAM1, LTA, LTB, LTB4R, LTB4R2, LTBP1, LTBP2, LTBP3, LTBP4, LTBR, LTF, LYN, LYZ, MALT1, MANF, MAP2K1, MAP2K2, MAP3K14, MAP3K8, MAPK1, MAPK14, MAPK3, MAPK8, MAPT, MARCO, MASP1, MASP2, MAVS, MBL2, MC1R, MC2R, MC3R, MC4R, MCHR1, MCHR2, MDK, MET, MIA, MICA, MICB, MIF, MLN, MLNR, MMP12, MMP9, MPL, MPO, MR1, MSR1, MSTN, MTNR1A, MTNR1B, MUC4, MUC5AC, MX1, MX2, MYDGF, NAMPT, NCK1, NCK2, NCOR2, NCR1, NCR2, NCR3, NDP, NDRG1, NEDD4, NENF, NEO1, NFAT5, NFATC1, NFATC2, NFATC3, NFATC4, NFKB1, NFKBIA, NFKBIB, NFKBIE, NFKBIZ, NFYA, NFYB, NFYC, NGF, NGFR, NLRX1, NMB, NMBR, NOD1, NOD2, NODAL, NOS1, NOS2, NOX1, NOX3, NOX4, NOX5, NPFF, NPPA, NPPB, NPPC, NPR1, NPR3, NPY, NR0B1, NR0B2, NR1D1, NR1D2, NR1H2, NR1H3, NR1H4, NR1I2, NR1I3, NR2C1, NR2C2, NR2E1, NR2E3, NR2F1, NR2F2, NR2F6, NR3C1, NR3C2, NR4A1, NR4A2, NR4A3, NR5A1, NR5A2, NR6A1, NRAS, NRG1, NRG2, NRG3, NRG4, NRP1, NRP2, NRTN, NTF3, NTF4, NTS, NUDT6, OAS1, OASL, OBP2A, OBP2B, OGFR, OGN, OLR1, OPRD1, OPRK1, OPRL1, OPRM1, ORM1, ORM2, OSGIN1, OSM, OSMR, OSTN, OXT, OXTR, PAEP, PAK1, PAK2, PAK3, PAK4, PAK5, PAK6, PCSK1, PCSK2, PDCD1, PDF, PDGFA, PDGFB, PDGFC, PDGFD, PDGFRA, PDGFRB, PDGFRL, PDIA2, PDIA3, PDK1, PDYN, PENK, PF4, PF4V1, PGC, PGF, PGLYRP1, PGLYRP2, PGLYRP3, PGLYRP4, PGR, PGRMC2, PI15, PI3, PIK3CA, PIK3CB, PIK3CD, PIK3CG, PIK3R1, PIK3R2, PIK3R3, PIK3R5, PLA2G2A, PLAAT4, PLAU, PLAUR, PLCG1, PLCG2, PLSCR1, PLTP, PLXNA1, PLXNA2, PLXNA3, PLXNA4, PLXNB1, PLXNB2, PLXNB3, PLXNC1, PLXND1, PMCH, PML, PMP2, PNOC, POMC, PPARA, PPARD, PPARG, PPBP, PPIA, PPP3CA, PPP3CB, PPP3CC, PPP3R1, PPP3R2, PPP4C, PPY, PRDX1, PRDX2, PRF1, PRKCA, PRKCB, PRKCG, PRKCQ, PRL, PRLH, PRLHR, PRLR, PROC, PROCR, PROK1, PROK2, PRTN3, PSMB8, PSMC1, PSMC2, PSMC3, PSMC4, PSMC5, PSMC6, PSMD1, PSMD10, PSMD11, PSMD13, PSMD14, PSMD2, PSMD3, PSMD4, PSMD5, PSMD6, PSMD7, PSMD8, PSME1, PSME2, PSME3, PSPN, PTAFR, PTGDR, PTGDR2, PTGDS, PTGER1, PTGER2, PTGER3, PTGER4, PTGFR, PTGS2, PTH, PTH1R, PTH2, PTH2R, PTHLH, PTK2, PTK2B, PTN, PTPN11, PTPN6, PTPRC, PTX3, PYY, QRFP, R3HDML, RABEP1, RABEP2, RAC1, RAC2, RAC3, RAET1E, RAET1G, RAET1L, RAF1, RARA, RARB, RARG, RASGRP1, RASGRP3, RBP1, RBP2, RBP4, RBP5, RBP7, REG1A, REG3G, RELA, RELB, RETN, RETNLB, RFX5, RFXANK, RFXAP, RHOA, RIGI, RLN1, RLN2, RLN3, RNASE2, RNASE3, RNASE7, RNASEL, ROBO1, ROBO2, ROBO3, RORA, RORB, RORC, RSAD2, RXFP1, RXFP2, RXFP3, RXRA, RXRB, RXRG, S100A1, S100A10, S100A11, S100A12, S100A13, S100A14, S100A16, S100A2, S100A3, S100A5, S100A6, S100A7, S100A7A, S100A8, S100A9, S100B, S100G, S100P, S100Z, S1PR1, S1PR2, SAA1, SAA2, SBDS, SCG2, SCGB3A1, SCT, SCTR, SDC1, SDC2, SDC3, SDC4, SECTM1, SEM1, SEMA3A, SEMA3B, SEMA3C, SEMA3D, SEMA3E, SEMA3F, SEMA3G, SEMA4A, SEMA4B, SEMA4C, SEMA4D, SEMA4F, SEMA4G, SEMA5A, SEMA5B, SEMA6A, SEMA6B, SEMA6C, SEMA6D, SEMA7A, SEMG1, SEMG2, SEPTIN7, SERPINA3, SERPIND1, SFTPA1, SFTPA2, SFTPD, SH2D1A, SH2D1B, SH3BP2, SHC1, SHC2, SHC3, SHC4, SKIC2, SLC10A2, SLC11A1, SLC22A17, SLC29A3, SLC40A1, SLIT1, SLIT2, SLPI, SLURP1, SOCS1, SOCS3, SOD1, SORT1, SOS1, SOS2, SP1, SPAG11A, SPAG11B, SPINK5, SPP1, SRC, SST, SSTR1, SSTR2, SSTR5, STAB2, STAT1, STAT3, STC1, STC2, STING1, SYK, SYTL1, TAC1, TACR1, TAFA1, TAFA2, TAFA3, TAFA4, TAFA5, TANK, TAP1, TAP2, TAPBP, TAPBPL, TBK1, TCF7L2, TCHHL1, TEC, TEK, TFR2, TFRC, TG, TGFA, TGFB1, TGFB2, TGFB3, TGFBR1, TGFBR2, TGFBR3, THBS1, THPO, THRA, THRB, TIE1, TINAGL1, TK2, TKFC, TLR1, TLR2, TLR3, TLR4, TLR7, TLR8, TMPRSS6, TMSB10, TMSB15A, TMSB15B, TMSB4X, TMSB4Y, TNC, TNF, TNFAIP3, TNFRSF10A, TNFRSF10B, TNFRSF10C, TNFRSF10D, TNFRSF11A, TNFRSF11B, TNFRSF12A, TNFRSF13B, TNFRSF13C, TNFRSF14, TNFRSF17, TNFRSF18, TNFRSF19, TNFRSF1A, TNFRSF1B, TNFRSF21, TNFRSF25, TNFRSF4, TNFRSF6B, TNFRSF8, TNFRSF9, TNFSF10, TNFSF11, TNFSF12, TNFSF13, TNFSF13B, TNFSF14, TNFSF15, TNFSF18, TNFSF4, TNFSF8, TNFSF9, TOR2A, TPM2, TPT1, TRAF3, TRH, TRHR, TRIM22, TRIM27, TRIM5, TRPC4AP, TSHB, TSHR, TSLP, TUBB3, TXK, TXLNA, TYK2, TYMP, TYROBP, UBR1, UBXN1, UCN, UCN2, UCN3, ULBP1, ULBP2, ULBP3, UMODL1, UNC93B1, UTS2, UTS2B, VAV1, VAV2, VAV3, VCAM1, VDR, VEGFA, VEGFB, VEGFC, VEGFD, VGF, VIM, VIP, VIPR1, VIPR2, VTN, WFDC2, WFIKKN1, WNT5A, XCL1, XCL2, XCR1, ZAP70, ZC3HAV1, ZC3HAV1L, ZYX
Column: Table_3.xlsx-supplementary7_Immune_Related_G-Symbol
Caption: in Figures 9A–G . Then, we obtained 2,483 immune-related genes from the website ( **Supplementary Table 3**)  Immune-related genes  Click here for additional data file

Paper: PMC9260604
